Paper: PMC11928453
Gene lists read by software from the paper's tables and supplementary files (Rummagene). Names were converted to human gene symbols, whatever the organism studied; row order is not kept.

Column: 41598_2025_Article_94894.nxml-Table_2-Gene
Genes (6): CCL2, GAPDH, ICAM1, MMP1, VCAM1, VEGFA
